Paper: PMC8901048
Source: Rummagene, which extracts columns of genes from supplementary tables. Genes are given as human symbols even where the study used another organism, and not in the table's order.

Column: v1.xml-Table_1-Gene
Genes (15): APOBEC3H, CARD11, CCL13, DOCK1, FCN2, IGLL1, MRC1, MTHFD1, PAFAH1B1, PGLYRP2, PTPRZ1, SIX4, TOLLIP, UMODL1, VIM

Column: v1.xml-Table_2-Gene
Genes (7): ARAF, C3AR1, CCL13, GRAP, ITPR1, PLCB3, SOCS7
